Paper: PMC10866454
Source: Rummagene, which extracts columns of genes from supplementary tables. Genes are given as human symbols even where the study used another organism, and not in the table's order.

Column: jci-134-171788-s030.xlsx-S3C-Unnamed_0; jci-134-171788-s030.xlsx-S3C-Unnamed_8
Genes (20): ALDH7A1, CEPT1, CHDH, CHKA, CHKB, CHPT1, ETNK1, ETNK2, PCYT2, PEMT, PISD, PLA1A, PLA2G4A, PLAAT1, PLAAT2, PLD1, PLD2, PTDSS1, PTDSS2, SELENOI

Column: jci-134-171788-s030.xlsx-S14G-Unnamed_0; jci-134-171788-s030.xlsx-S14H-Unnamed_0
Genes (7): CD36, SLC27A1, SLC27A2, SLC27A3, SLC27A4, SLC27A5, SLC27A6
